Paper: PMC9355680
Source: Rummagene, which extracts columns of genes from supplementary tables. Genes are given as human symbols even where the study used another organism, and not in the table's order.

Column: fpubh-10-887665.nxml--Unnamed_0
Caption: state-wise ranking of testing performed for the week 20th-26th November 2020 is shown in **Table 1**  State-wise ranking of Indian states on testing performance by the composite index for the week 20–26 November 2020S1S2S3S4S5S6S7S8S9S10S11S12S13S14S15S16S17S18S19S20S21S22S23S24S25S26S27S28S29S30S31S32S33S34S35S36
Genes (19): RPS24, RPS29, FAU, RPS19, RPS26, RPS17, PSMD1, RPS16, RPS15, RPS18, RPS28, RPS27, RPS13, RPS20, RPS23, HTR1E, RPS25, RPS5, RPS21
